Paper: PMC4034115
Source: Rummagene, which extracts columns of genes from supplementary tables. Genes are given as human symbols even where the study used another organism, and not in the table's order.

Column: tpj201323a.nxml--Gene
Caption: defined responder or non-responder categories, we analyzed the association of genotypes with responder status. **Table 2**  MPH responder/non-responder number by genotypes from double-blind crossover trialDRD1DRD2DRD3DRD4DRD5SLC6A3SLC6A4ADRA2AMAOA/BCOMT
Genes (9): DRD3, SLC6A3, COMT, DRD4, SLC6A4, ADRA2A, DRD1, DRD5, DRD2
